Gene lists read by software from the paper's tables and supplementary files (Rummagene). Names were converted to human gene symbols, whatever the organism studied; row order is not kept.

Genes (1657): A2M, AAK1, ABCB1, ABCB9, ABCC4, ABL2, ABLIM1, ABLIM3, ABR, ABTB1, ACACB, ACBD6, ACE, ACKR1, ACKR3, ACTA1, ACTB, ACTC1, ACTG1, ACTN1, ACTN4, ADAM15, ADAMTS1, ADAMTS6, ADAMTS9, ADAMTSL1, ADARB1, ADD1, ADD3, ADGRF5, ADGRG1, ADGRG6, ADGRL2, ADIPOR2, ADIRF, ADM, ADRM1, AFAP1, AFAP1L1, AFAP1L2, AFDN, AGAP1, AGMO, AGPAT1, AGPAT4, AGTPBP1, AHI1, AHNAK, AHR, AIF1L, AKAP13, AKAP9, AKR1C1, AKT3, ALDOA, ALG13, ALPL, AMD1, ANGPT2, ANKRD17, ANKRD29, ANKRD36, ANKS1A, ANO2, ANXA1, ANXA11, ANXA2, ANXA3, ANXA5, AOPEP, APBB2, APOD, APOLD1, APP, AQP1, AQP3, AQP7, ARB2A, ARF1, ARF4, ARFGEF1, ARFGEF2, ARGLU1, ARHGAP18, ARHGAP26, ARHGAP29, ARHGAP31, ARHGAP4, ARHGDIA, ARHGEF2, ARHGEF28, ARHGEF3, ARHGEF7, ARID1B, ARID5B, ARL15, ARL6IP1, ARLN, ARMCX4, ARMH4, ARPC2, ARPC3, ARRB1, ASAP1, ASAP3, ASPH, ASRGL1, ASS1, ATF3, ATF7IP2, ATG7, ATOH8, ATP11C, ATP13A3, ATP1A1, ATP1B3, ATP2A3, ATP2B1, ATP2B4, ATP5F1B, ATP5F1C, ATP5F1E, ATP5IF1, ATP5MC3, ATP5MG, ATP5PF, ATP6V0C, ATP6V0E1, ATP8A1, ATP8B1, ATR, ATXN1, ATXN3, ATXN7L1, AUTS2, AVPR2, AZIN1, B2M, B3GNT5, B4GALT5, BAALC, BABAM2, BACH2, BAZ2B, BBS9, BBX, BCAM, BCL6B, BCR, BDP1, BGN, BHLHE40, BICD1, BIRC6, BLTP1, BMP2K, BMP6, BMPR2, BMX, BNC2, BPTF, BRAF, BRD2, BRK1, BSG, BST2, BTBD9, BTF3, BTG1, BTG2, BTNL9, C12orf57, C19orf33, C1orf21, C1orf54, C21orf91, CA2, CA4, CA8, CABP1, CACHD1, CACNA1C, CACNA2D1, CADPS2, CALCOCO2, CALCRL, CALD1, CALM1, CALM2, CALR, CAMK1D, CAMK2D, CAMKMT, CAMSAP2, CANX, CAPN2, CAPZA2, CAPZB, CARD8, CARHSP1, CASK, CAST, CAT, CAV1, CAV2, CAVIN1, CAVIN2, CAVIN3, CBLB, CCDC3, CCDC85A, CCDC85B, CCDC88A, CCDC91, CCL2, CCN1, CCN2, CCND1, CCND3, CCNL2, CCNY, CCSER1, CCSER2, CD109, CD151, CD300LG, CD34, CD36, CD46, CD58, CD59, CD63, CD74, CD82, CD9, CD93, CD99, CDC14B, CDC37, CDC42BPA, CDC42BPB, CDC42EP1, CDC42EP3, CDC42EP4, CDC50A, CDH11, CDH13, CDH23, CDH5, CDK13, CDK14, CDK17, CDK19, CDK2AP2, CDK6, CDKAL1, CDKN1A, CDKN1C, CDR2, CDYL, CEBPD, CELF2, CEMIP2, CEP112, CEP68, CEP85L, CFAP161, CFAP20, CFAP36, CFH, CFI, CFL1, CFLAR, CHCHD2, CHD9, CHMP5, CHN1, CHN2, CHST11, CHSY1, CHSY3, CIITA, CITED2, CLDN11, CLDN5, CLEC14A, CLEC2B, CLEC3B, CLIC1, CLIC3, CLIC4, CLIC5, CLMN, CLTA, CLTB, CLU, CMIP, CMSS1, CMTM8, CNBP, CNKSR3, CNN3, CNST, CNTNAP3, CNTNAP3B, COBLL1, COL15A1, COL4A1, COL4A2, COL6A1, COL6A2, COL8A1, COMMD10, CORO1C, COX17, COX4I1, COX5B, COX6A1, COX6C, COX7A1, COX7A2, COX7C, COXFA4, CPAMD8, CPED1, CPLANE1, CPLX1, CPNE8, CPXM2, CRACDL, CREBZF, CREM, CRIM1, CRIP2, CRTC3, CRYAB, CRYBG3, CSGALNACT1, CSNK1A1, CSRNP1, CST3, CSTB, CTBP2, CTNNAL1, CTNNB1, CTNNBIP1, CTSH, CTSL, CTTNBP2, CTTNBP2NL, CUX1, CX3CL1, CXCL12, CXCL2, CYB5R3, CYBA, CYCS, CYP1B1, CYP4B1, CYSLTR1, CYSTM1, CYTH1, CYTH3, DAAM1, DACH1, DAD1, DAP, DAPK1, DAZAP2, DCLK1, DCN, DDIT4, DDX17, DDX5, DELE1, DENND11, DENND1A, DENND2A, DENND3, DENND4A, DENND5A, DENND5B, DES, DGKH, DGLUCY, DHRS3, DIAPH1, DIAPH2, DICER1, DIPK1B, DIPK2B, DIS3L2, DISC1, DKK2, DLC1, DLG2, DLL1, DLL4, DMD, DNAJA1, DNAJB1, DNAJC1, DNM1L, DNM3, DOC2B, DOCK1, DOCK4, DOCK5, DOCK7, DOCK9, DPYSL3, DST, DSTN, DTNA, DTNB, DUSP1, DUSP23, DUSP6, DYM, DYNC2H1, DYNC2I1, DYNLL1, EBF1, ECE1, ECPAS, EDF1, EDN1, EDNRB, EEA1, EEF1A1, EEF1D, EEF2, EEF2K, EEPD1, EFNA1, EFNA5, EFNB1, EFNB2, EGFL7, EGFR, EGR1, EHBP1, EHD1, EHD2, EHD4, EHMT1, EID1, EIF1, EIF3K, EIF4A1, EIF4G2, EIF4G3, EIF5, ELF2, ELK3, ELMO1, ELN, ELOB, ELOVL5, ELOVL7, EMCN, EML4, EMP2, ENDOD1, ENG, ENPP2, ENTPD1, EPAS1, EPB41L2, EPB41L3, EPB41L4A, EPHA4, EPHB4, EPHX1, EPN2, EPS15, EPS8, ERC1, ERG, ESAM, ESYT2, ETS1, ETS2, ETV6, EVA1C, EVL, EXOC2, EXOC4, EXOC6, EXOC6B, EXT1, F8, FABP4, FABP5, FADS3, FAF1, FAM107A, FAM135A, FAM171A1, FAM174B, FANCL, FAR2, FARP1, FARS2, FAT4, FAU, FBLN2, FBLN5, FBN1, FBXL17, FBXL7, FBXO11, FBXO34, FCHO2, FCHSD2, FCN3, FER, FERMT2, FES, FGD4, FGD5, FGD6, FGF12, FGF2, FGFR1, FGL2, FHL1, FILIP1L, FKBP1A, FLI1, FLNB, FLOT2, FLRT2, FLT1, FMO2, FN1, FNBP1L, FNIP2, FOS, FOSB, FOXN3, FOXO1, FOXP1, FRMD3, FRMD4A, FRMD4B, FRY, FSCN1, FTH1, FTL, FTO, FUT8, FXYD6, FZD6, GAB1, GAB2, GABARAP, GABARAPL1, GABARAPL2, GABBR1, GADD45B, GALNT10, GALNT15, GALNT18, GAPDH, GARRE1, GASK1B, GATA2, GBE1, GFOD1, GIMAP1, GIMAP4, GIMAP7, GIPC2, GJA1, GJA4, GJA5, GLCE, GLIS3, GLS, GLUL, GMDS, GNA14, GNAI1, GNAI2, GNAQ, GNAS, GNB2, GNB4, GNG11, GNG12, GNPTAB, GOLGA4, GPATCH2, GPCPD1, GPHN, GPIHBP1, GPRC5B, GPX3, GPX4, GRK5, GSN, GSTP1, GUCY1A1, GULP1, GYPC, H2AZ1, H3-3A, H3-3B, HBEGF, HDAC8, HDAC9, HECW2, HEG1, HERC1, HERC4, HERPUD1, HES1, HES4, HEY1, HIBCH, HIF3A, HINT1, HIP1, HIP1R, HIPK2, HIPK3, HLA-A, HLA-B, HLA-C, HLA-DPB1, HLA-DQA1, HLA-DRB1, HLA-E, HMBOX1, HMCN1, HMGB1, HNRNPA2B1, HNRNPH1, HNRNPK, HRH1, HS3ST1, HSD17B11, HSD17B12, HSP90AA1, HSP90AB1, HSP90B1, HSPA12B, HSPA1A, HSPA1B, HSPA5, HSPA8, HSPB1, HSPE1, HSPG2, HUS1, HYAL2, HYCC1, ICA1, ICAM1, ICAM2, ID1, ID2, ID3, IER2, IER3, IFI27, IFI44L, IFI6, IFIT3, IFITM1, IFITM2, IFITM3, IFNAR2, IFNGR1, IFT88, IGF1R, IGFBP2, IGFBP3, IGFBP4, IGFBP5, IGFBP6, IGFBP7, IKBKB, IL15, IL1R1, IL27RA, IL32, IL33, IL6ST, IMMP2L, INPP1, INPP5D, INSR, INVS, IRAK3, IRF1, ISG15, ISLR, ITGA1, ITGA10, ITGA5, ITGA6, ITGA9, ITGAV, ITGB1, ITGB4, ITGB5, ITM2A, ITM2B, ITPKB, ITPR1, ITPR2, ITPRID2, ITSN2, IVNS1ABP, JAG1, JAG2, JAM2, JARID2, JAZF1, JCAD, JMJD1C, JUN, JUNB, JUND, JUP, KALRN, KANK3, KAT6A, KAZALD1, KCNB1, KCNIP4, KCNN3, KCNT2, KCTD12, KDM7A, KDR, KIAA0825, KIAA1217, KIAA1328, KIF13A, KIF13B, KIF5B, KIFC3, KITLG, KLC1, KLF10, KLF12, KLF2, KLF4, KLF6, KLF7, KLF8, KLHDC10, KLHL2, KLHL3, KLHL5, KMT2E, KRTCAP2, KSR1, LAMA2, LAMA4, LAMB1, LAMC1, LAMP1, LAP3, LAPTM4A, LDB2, LDHA, LDHB, LDLRAD4, LENG8, LEPR, LEPROTL1, LGALS1, LGALS3, LGALS3BP, LHFPL6, LHX6, LIFR, LIMA1, LMBR1, LMCD1, LNX1, LPAR6, LPCAT2, LPCAT4, LPL, LPP, LRBA, LRMDA, LRP5, LRP6, LRRC1, LRRFIP1, LRRFIP2, LSR, LSS, LTA4H, LTBP1, LTBP4, LUC7L3, LY6E, LYST, MACF1, MAGI1, MAGI2, MAGI3, MAML2, MAN1A1, MAN2A1, MAOA, MAP1LC3B, MAP2, MAP2K5, MAP3K1, MAP3K8, MAP4, MAP4K3, MAPK14, MARCKS, MARCKSL1, MAST4, MB, MBD5, MBNL1, MBNL2, MCC, MCF2L, MCL1, MCTP1, MDFIC, MECOM, MED13L, MEF2A, MEF2C, MEIS2, MEOX1, MEOX2, MERTK, MET, METTL15, MFGE8, MFSD6, MGAT1, MGAT4A, MGLL, MGMT, MGP, MGST3, MIB1, MIF, MIPOL1, MLEC, MLLT3, MLPH, MMP16, MMP28, MMRN2, MNAT1, MON2, MORF4L1, MPZL2, MRAS, MRPS18A, MRTFB, MSI2, MSRB3, MT-ATP6, MT-ATP8, MT-CO1, MT-CO2, MT-CO3, MT-CYB, MT-ND1, MT-ND2, MT-ND3, MT-ND4, MT-ND4L, MT-ND5, MT-ND6, MT2A, MTSS1, MTUS1, MYADM, MYC, MYCBP2, MYH7, MYH9, MYL12A, MYL12B, MYL3, MYL6, MYL9, MYO10, MYO15B, MYO1D, MYO1E, MYO5C, MYO6, MYO9A, MYOF, MYRIP, N4BP2L2, NAALADL2, NACA, NAIP, NALF1, NAMPT, NAV1, NAV2, NBL1, NBPF15, NBPF9, NCALD, NCKAP1, NCOA1, NCOA3, NCOA7, NDNF, NDRG1, NDRG2, NDRG4, NDUFA12, NDUFB4, NDUFC2, NEBL, NECTIN2, NEDD8, NEDD9, NEK7, NES, NEURL1B, NF1, NFAT5, NFATC2, NFE2L2, NFIA, NFIB, NFKBIA, NHERF2, NHSL2, NID2, NKAIN2, NKTR, NOD1, NOS1AP, NOS3, NOSTRIN, NOTCH1, NOTCH4, NPAS2, NPDC1, NPIPB4, NPIPB5, NPTN, NR2F2, NR3C2, NR4A1, NR4A2, NRG3, NRP1, NRP2, NSMCE2, NTN4, NTRK2, NUAK1, NUDT14, NUMB, NUP160, NXN, OAZ1, OCIAD2, ODF2L, OGT, OSBPL10, OSBPL1A, OSBPL5, OSMR, OSTF1, OTUD7A, OXR1, P2RY8, P4HB, PACSIN2, PALD1, PALMD, PAPSS2, PARD3, PARD3B, PARVA, PAXX, PBX1, PBX3, PCBP1, PCCA, PCDH12, PCDH7, PCED1B, PCNX1, PCSK5, PDCD4, PDE10A, PDE3A, PDE4B, PDE4D, PDE7B, PDE8A, PDGFB, PDGFD, PDIA3, PDIA5, PDIA6, PDK4, PDLIM1, PDLIM3, PDLIM5, PDS5A, PDS5B, PDZD2, PEA15, PEAK1, PECAM1, PELI1, PELI2, PER3, PEX3, PFDN5, PFN1, PGM5, PHACTR1, PHACTR2, PHF14, PHKA1, PHKB, PHLPP1, PHYKPL, PIBF1, PICALM, PIEZO1, PIK3C2A, PIK3C2B, PIK3R3, PIP4K2A, PITPNC1, PITPNM2, PKD2, PKIG, PKN3, PKP4, PLAGL1, PLAT, PLAU, PLCB4, PLCG2, PLCL1, PLCXD3, PLD1, PLEKHA7, PLEKHG1, PLK2, PLLP, PLPP1, PLS3, PLSCR4, PLVAP, PLXNA2, PML, PNRC1, PODXL, POGZ, POMP, POSTN, PPA1, PPARG, PPDPF, PPFIBP1, PPIA, PPIB, PPIC, PPM1H, PPM1L, PPP1R10, PPP1R13B, PPP1R14A, PPP1R15A, PPP1R16B, PPP1R9A, PPP2R2A, PPP2R5A, PPP2R5E, PPP3CA, PPP3CB, PRAG1, PRCP, PRDM16, PRDX1, PRDX5, PRDX6, PRELID2, PREX1, PREX2, PRICKLE1, PRICKLE2, PRICKLE4, PRKAG2, PRKCE, PRKCH, PRKD1, PRKN, PRKX, PRMT2, PRSS23, PSAP, PSMA6, PSMA7, PSMB1, PSMB3, PSMB6, PSMB8, PSMB9, PSME1, PSME2, PTGER4, PTGES3, PTK2, PTMA, PTPN14, PTPN5, PTPRB, PTPRE, PTPRG, PTPRJ, PTPRM, PTTG1IP, PUS7, PXDN, PXN, QTMAN, RAB11A, RAB27A, RAB30, RAB3C, RAB5C, RAB8B, RABAC1, RABGAP1, RABGAP1L, RAC1, RACK1, RAD51B, RAI14, RALGAPA1, RALGAPA2, RAMP2, RAMP3, RAN, RAPGEF1, RAPGEF2, RAPGEF4, RAPH1, RARB, RASA1, RASA4B, RASAL2, RASGRF2, RASGRP3, RASSF1, RASSF9, RBFOX2, RBKS, RBM8A, RBMS1, RBMS3, RBP7, RCSD1, RDH10, RDX, RELL1, RERE, REV3L, REX1BD, RFTN1, RFX2, RFX3, RGCC, RGS12, RGS16, RGS3, RGS5, RGS6, RHOA, RHOB, RHOC, RHOJ, RIMKLB, RIPOR1, RNASE1, RNASEK, RNF115, RNF144A, RNF144B, RNF152, RNF180, RNF220, RNPC3, ROBO1, ROBO4, RORA, RPGR, RPL10, RPL10A, RPL11, RPL12, RPL13, RPL14, RPL15, RPL17, RPL18, RPL18A, RPL19, RPL22, RPL23A, RPL24, RPL26, RPL27, RPL28, RPL29, RPL3, RPL30, RPL34, RPL35, RPL35A, RPL36, RPL36AL, RPL37, RPL37A, RPL38, RPL39, RPL6, RPL7A, RPL8, RPL9, RPLP0, RPLP1, RPLP2, RPN1, RPS11, RPS12, RPS13, RPS14, RPS15, RPS15A, RPS16, RPS19, RPS21, RPS24, RPS25, RPS26, RPS27, RPS27A, RPS27L, RPS28, RPS29, RPS3, RPS3A, RPS4X, RPS5, RPS6, RPS6KA2, RPS6KA5, RPS7, RPS8, RPS9, RPSA, RREB1, RTL8C, RTN4, RUNDC3B, RUNX1T1, S100A10, S100A11, S100A13, S100A16, S100A6, S1PR1, SAMD12, SAMD5, SAP18, SARAF, SAT1, SCAPER, SCFD2, SCMH1, SDCBP, SDCCAG8, SDF4, SEC14L1, SEC61G, SEC62, SELE, SELENOH, SELENOK, SELENOM, SELENOP, SELENOS, SELENOW, SELP, SEM1, SEMA3D, SEMA3G, SEMA4C, SEMA6A, SERF2, SERINC3, SERPINB1, SERPINE2, SERPING1, SERPINH1, SERTAD1, SESN3, SESTD1, SETBP1, SETX, SFMBT2, SGIP1, SGK1, SGMS1, SH2D3C, SH3BGRL3, SH3BP4, SH3BP5, SH3PXD2B, SH3RF2, SH3RF3, SHE, SHISA5, SHLD2, SHROOM1, SHROOM4, SIDT1, SIK2, SIK3, SIPA1L2, SKIL, SKP1, SLC12A2, SLC14A1, SLC25A13, SLC25A3, SLC25A37, SLC25A5, SLC2A3, SLC39A11, SLC45A4, SLC4A7, SLC8A1, SLC9C1, SLCO2A1, SLCO3A1, SLCO4A1, SMAD1, SMAD2, SMAD3, SMAD6, SMAD9, SMG6, SMTN, SMURF1, SMURF2, SMYD3, SNAI1, SNCAIP, SNCG, SNED1, SNRK, SNTB2, SNTG2, SNX24, SOCS3, SOD1, SORBS1, SORBS2, SORBS3, SOS1, SOX13, SOX17, SOX18, SOX4, SOX5, SOX6, SOX7, SP100, SPAAR, SPAG9, SPARC, SPARCL1, SPATA6L, SPECC1, SPHK1, SPIDR, SPINK5, SPNS2, SPRED2, SPRY1, SPTAN1, SPTBN1, SPTLC2, SQSTM1, SRGAP2, SRGN, SRP14, SRPK2, SRSF10, SRSF3, SRSF7, SSBP2, SSH1, SSR2, SSUH2, ST3GAL6, ST6GAL1, ST8SIA4, STAG1, STARD9, STC1, STIM1, STIM2, STING1, STK10, STK24, STK3, STMN1, STOM, STOX2, STRN3, STX3, STXBP6, SUB1, SULF1, SULF2, SUMF1, SUMO2, SUN1, SVIL, SWAP70, SYNE1, SYNE2, SYNGR2, SYNJ2, SYNPO, SYPL1, SYT11, TACC1, TAGLN2, TANC1, TANC2, TASOR2, TBC1D1, TBC1D22A, TBC1D4, TBC1D5, TBC1D8, TBC1D9B, TBCD, TBL1XR1, TBX3, TC2N, TCAP, TCEA2, TCF15, TCF4, TCF7L2, TCIM, TDRD3, TEAD1, TEK, TFPI, TGFBI, TGFBR2, TGFBR3, TGM2, THADA, THBD, THSD4, THSD7A, TIE1, TIMP3, TIMP4, TINAGL1, TLE1, TLE5, TLL1, TLN2, TLR4, TM4SF1, TM4SF18, TM6SF1, TMA7, TMBIM6, TMC7, TMCC1, TMEM135, TMEM150C, TMEM165, TMEM204, TMEM258, TMEM273, TMEM50A, TMEM59, TMEM63A, TMEM87B, TMEM88, TMSB10, TMSB4X, TMTC1, TMTC2, TNFRSF1A, TNFRSF1B, TNFRSF4, TNFSF10, TNNT3, TNRC6B, TNS1, TNXB, TP53I11, TPD52L1, TPI1, TPK1, TPM1, TPM2, TPM4, TPO, TPST1, TPST2, TPT1, TRAK1, TRAPPC9, TRERF1, TRIM2, TRIO, TRIOBP, TRIR, TRPS1, TSC22D1, TSC22D3, TSHZ2, TSPAN12, TSPAN13, TSPAN14, TSPAN15, TSPAN18, TSPAN2, TSPAN4, TSPO, TTC13, TTC14, TTC28, TTLL5, TUBA1A, TUBA1B, TUBB, TUBB2A, TUBB4B, TUSC3, TXNIP, TYMP, UACA, UBA52, UBB, UBC, UBE2D3, UBE2E1, UBE2E2, UBE2L6, UBL5, UBN1, UGGT2, ULK4, UMAD1, UNC13B, UNC5B, USP25, USP34, USP54, UTRN, VAMP5, VASP, VAT1, VAV3, VCAM1, VCP, VEGFA, VEGFC, VEZT, VGLL4, VIM, VPS13A, VPS13B, VRK2, VSIR, VTI1A, VWF, WARS1, WDFY3, WDR70, WIPF3, WLS, WNK1, WNT2B, WNT9B, WRN, WSB1, WT1, WWC2, WWOX, WWP1, WWTR1, XKR6, XPR1, YBX1, YES1, YPEL2, YWHAB, YWHAH, YWHAZ, ZBTB16, ZBTB20, ZBTB38, ZBTB7C, ZCCHC7, ZDHHC14, ZDHHC17, ZEB1, ZFAND3, ZFP36, ZFP36L1, ZFPM2, ZFYVE28, ZMIZ1, ZMYM4, ZNF160, ZNF280D, ZNF366, ZNF385D, ZNF407, ZNF423, ZNF462, ZNF521, ZNF608, ZNF638, ZNF704, ZNF721, ZRANB2, ZSWIM6, ZZZ3
Column: NIHMS1824360-supplement-Supplemental_Table_27.xlsx-Endo-gene
Caption: the default Wilcoxon rank-sum method. Results are presented for all major cell types observed (**Supplementary Table 27**)

Paper: PMC9364913 (part 2 of 2)
